Paper: PMC7855525
Source: Rummagene, which extracts columns of genes from supplementary tables. Genes are given as human symbols even where the study used another organism, and not in the table's order.

Column: v1.xml-Table_1-GeneSymbol
Genes (6): SNTB1 C2CD4A TNFSF18 PF4 SELE LRRC17

Column: v1.xml-Table_3-Symbol
Genes (45): CLVS2 ALOX5 TMEM239 ADM5 C2CD4A JAK3 ADAM28 P2RY6 KLRD1 TMEM235 CCL23 PDGFRA CXCL9 C20orf141 LRG1 CEBPD GPR142 FGL1 TMEM26 DCN CXCL2 ACKR1 C1S TSHZ2 HABP2 ADORA1 IL1R1 INSL3 SOCS3 SERPINA3 SPP1 MAN1C1 LMOD2 PTCHD3 SELE HPR FCGR2A MCHR1 HGF IL6 SERPINB4 IL1R2 ADCYAP1 SLC10A6 CXCL5

Column: v1.xml-Table_4-Symbol
Genes (42): SERTAD4 GPIHBP1 AQP5 IGSF23 TNFSF18 HTR2B CAMK2B ALOX5AP CFAP57 GRIK4 CLDN1 DKK1 DIRAS3 WT1 ADRA1D LRRC17 STX1A APLN SLC7A14 SLC30A3 ADRA1B SNTB1 PLA2G3 TMEM71 RIMS1 FABP3 FLOT1 KCNF1 HAS3 IGFL4 CLDN3 CHRNA1 LPAR1 CIDEA C3AR1 CXCL8 KCNJ5 DNAH8 CRABP2 GUCY1A2 CSMD3 TLCD4
